Paper: PMC9405459
Source: Rummagene, which extracts columns of genes from supplementary tables. Genes are given as human symbols even where the study used another organism, and not in the table's order.

Column: biomedicines-10-01834.nxml--KAT
Caption: occurs in obesity, diabetes and early stage of heart failure as detailed below [67,68]. **Table 2**  Modulation of KATs and KDACs expression in heart failure and metabolic diseasesNameSIRT1SIRT2SIRT3SIRT6SIRT7HDAC3HDAC6
Genes (6): HDAC5, SIRT1, SIRT3, BLOC1S1, SIRT7, HDAC6

Column: biomedicines-10-01834.nxml--Unnamed_3
Genes (7): HDAC6, SIRT3, SIRT6, HDAC3, SIRT7, SIRT2, SIRT1
